Paper: PMC12884788
Gene lists read by software from the paper's tables and supplementary files (Rummagene). Names were converted to human gene symbols, whatever the organism studied; row order is not kept.

Column: ADVS-13-e00852-s002.xlsx-TableS15-Unnamed_3
Genes (68): A4GALT, ADAR, AK8, ALDH2, ANKRD27, AOPEP, ARV1, C12orf60, CBFA2T2, CCDC102B, CHAC1, CHGB, CHSY1, CKMT2, COA1, COMMD4, DAP, E2F1, FAAP24, FAM89A, GALC, GAPVD1, GNA11, GRID1, HHIPL1, HMGCLL1, IDH3B, KIF17, LACC1, LDHD, MAN2C1, MPI, MRPL39, NAA25, NDUFAF1, NIPSNAP1, NUDT19, NUSAP1, PDCD5, PIGS, PLAC9, PROCA1, PRPH2, PRPSAP2, RIF1, RNF4, S100B, SETD9, SLC27A4, SLC35B3, SNUPN, SPATC1L, SPIRE1, SYMPK, THBS3, TIMM10, TMEM116, TMEM254, TVP23B, UBQLN4, URM1, WASHC3, WDR35, WWOX, XRCC1, YBEY, ZNF575, ZNF600

Column: ADVS-13-e00852-s002.xlsx-TableS16-Unnamed_2
Genes (1126): A2M, A4GALT, AARSD1, AASDHPPT, ABCA4, ABCC5, ABCD2, ABLIM1, ABTB1, ABTB3, ACER2, ACTA2, ACTN1, ACTR3C, ADA2, ADAM20, ADAM23, ADAMTS10, ADAMTS16, ADAMTS7, ADAMTSL1, ADGRF5, ADGRV1, ADIPOR1, ADK, ADM5, ADRB3, ADRM1, AGER, AGMAT, AGMO, AGO2, AGPAT5, AK5, ALDH16A1, ALDH18A1, ALG6, ALK, ALKBH4, ALOXE3, ALPL, AMBRA1, AMT, ANGPT4, ANGPTL7, ANGPTL8, ANKDD1A, ANKLE2, ANKRD27, ANKRD60, ANO4, ANXA4, AOC1, AP1G1, AP1S3, AP3S1, APAF1, APCDD1, APCS, APOBEC3C, APOBEC3D, APOBEC3F, AQP8, AQR, ARAP2, ARFGAP3, ARHGAP12, ARHGAP35, ARHGEF2, ARHGEF39, ARHGEF4, ARHGEF7, ARID1B, ARL3, ARRDC5, ART3, ASB1, ASB6, ASPHD2, ASZ1, ATG12, ATG13, ATP12A, ATP2A3, ATP2B2, ATP4A, ATP5PO, ATP6V0A2, ATP6V0B, ATP6V0E2, ATP6V1H, ATP9A, ATXN7, B4GALT2, BAG1, BANF1, BBC3, BBOX1, BCL2L13, BHLHE22, BICD1, BOP1, BORCS5, BRD9, BSND, BST2, BTNL2, BTNL8, BTNL9, C11orf68, C11orf87, C19orf47, C1orf146, C2CD2, C2orf68, C4BPB, C8orf33, C9orf57, CA12, CACNA1D, CACNA1E, CACNA2D3, CACNG5, CACNG8, CADM4, CALCR, CALM2, CALML4, CALU, CAMK2D, CAPN8, CARD6, CARD9, CARMIL1, CASP9, CASZ1, CBFB, CCAR1, CCBE1, CCDC126, CCDC146, CCDC167, CCDC74A, CCDC77, CCDC88C, CCDC92, CCL23, CCN2, CCND1, CCT6B, CCZ1, CD247, CD300A, CD3G, CD59, CDC14A, CDH4, CDK2, CDO1, CDYL2, CEL, CELA2A, CELA2B, CENPK, CENPO, CEP120, CEP85L, CERS2, CETN1, CFAP251, CFAP97D1, CH25H, CHADL, CHPF, CHRDL2, CHRM4, CHST4, CHST9, CHSY1, CHURC1-FNTB, CIMIP5, CISD1, CKMT1A, CLEC10A, CLEC11A, CLEC18C, CLEC3A, CLMB, CLMP, CLN6, CNEP1R1, CNGB3, CNN3, CNTLN, CNTN1, CNTNAP2, COA1, COL21A1, COL6A1, COL6A6, COMMD4, COPS7B, COQ3, COQ4, COQ8A, COX17, CPAP, CPE, CPO, CRABP2, CRACR2A, CRCT1, CREB3, CREB5, CREG1, CREG2, CRKL, CRPPA, CSDC2, CSN2, CSRNP3, CST6, CSTF2T, CTLA4, CTRB1, CTRB2, CUL7, CUX1, CUZD1, CYP2C18, CYP2C9, CYP2U1, CYP46A1, CYP4B1, CYP4X1, CYTH4, CYYR1, DAND5, DAZAP2, DBT, DBX1, DCC, DCDC2, DCTD, DDI2, DDO, DDX17, DDX50, DEAF1, DECR1, DEDD2, DEFB135, DEFB136, DENND1A, DENND1C, DGCR2, DGKZ, DIPK1B, DLG2, DLX5, DMC1, DMRTA2, DNAH3, DNAH6, DNAI2, DNAJC16, DNLZ, DNM2, DOCK2, DOCK8, DPH2, DPRX, DRAP1, DSCAML1, DTWD1, DUSP3, E2F4, EFCAB7, EFNA5, EHD2, EIF1AD, EIF4ENIF1, ELAC2, ELF1, ELMO3, ENAH, ENC1, EPB41, EPHA1, EPHA5, EPHA6, EPSTI1, ERAL1, ETS2, ETV3L, EVX1, EXOC3L1, EXOC5, EYA4, EYS, EZR, FAF2, FAM193A, FAM20A, FAM20B, FAM3B, FAM43B, FANCC, FAS, FBLIM1, FBXL22, FBXO28, FBXO3, FBXO48, FCRLB, FER1L6, FERD3L, FERRY3, FES, FGD3, FHL2, FIBP, FLG2, FLT3LG, FLYWCH1, FMN2, FOSL1, FOXC2, FOXF1, FOXG1, FOXL1, FRAS1, FREM1, FRZB, FSD2, FSHB, FSTL5, FUOM, FURIN, FUT7, GABRB2, GALNT15, GALNT17, GALR3, GATAD1, GATB, GBP3, GCA, GCAT, GCK, GCLC, GCOM1, GDAP2, GFUS, GIMAP1, GINS2, GJB5, GLCCI1, GLRA3, GLT6D1, GLUD1, GMNN, GOLGA2, GOLGA6D, GOLGA8J, GOLGA8N, GOT1L1, GPATCH1, GPATCH4, GPBP1, GPD2, GPN1, GPR180, GPR37, GPR55, GPRC5D, GPX1, GRHL1, GRHL2, GRPEL1, GRPEL2, GSK3A, GTSF1L, GUCD1, GXYLT2, H1-0, H2AC1, H2AJ, H4C16, HADH, HAPLN2, HARBI1, HAUS8, HDAC11, HES7, HHIPL1, HHLA2, HIBCH, HLA-DQB1, HLA-DRB1, HLTF, HMCN1, HOMER1, HOXA9, HOXC13, HPD, HPS5, HSF1, HSPA12B, HSPA9, HSPB8, HTN1, HTN3, HUNK, ICA1L, IDH3A, IFI35, IFNA1, IGH, IGL, IKBKB, IKZF4, IL17B, IL19, IL36B, IL38, ILK, ING4, INHA, INHBB, INKA2, INPP4B, INPP5J, INPPL1, INSIG1, INTS13, INTS15, INTS3, IPMK, IRF2BP1, IRF3, IRGQ, IRX6, ISG20L2, ITGA9, ITGB3BP, ITGBL1, ITM2B, JPH4, JPT1, KANK2, KBTBD3, KCNB2, KCND3, KCNIP1, KCNJ5, KCNQ2, KCNQ3, KCNQ5, KCNS1, KDM4C, KDM5A, KEAP1, KIF5B, KIF6, KIFC3, KISS1R, KLC4, KLF11, KLF15, KLHDC1, KLHDC2, KLHL12, KLHL26, KLHL40, KREMEN2, KRT37, KRTAP12-1, KRTAP2-3, KRTAP2-4, KRTAP4-11, KRTAP4-12, KRTAP4-7, KYNU, L3MBTL1, LAMA1, LAMTOR2, LANCL2, LBP, LCA5, LCE5A, LCN9, LDAF1, LGALS8, LKAAEAR1, LMAN1, LMBRD1, LMX1B, LNPK, LOC400499, LRIT2, LRP8, LRRC30, LRRC39, LRRC3B, LRRC47, LRRTM4, LRWD1, LY75, LY75-CD302, LYPD8, LYSMD3, LZTFL1, MACROD1, MACROD2, MAMSTR, MAN1A1, MAN2A2, MAN2B1, MAP2K5, MAP3K13, MAPKAP1, MARCHF1, MARCHF11, MASTL, MATCAP1, MATN4, MATR3, MAX, MCMDC2, MCPH1, MDGA2, MDK, MEAK7, MECR, MED16, MED30, MED6, MED9, MEIOC, METAP2, METTL25B, MFGE8, MGMT, MIPOL1, MMP10, MOGAT3, MOV10, MPHOSPH6, MPP3, MRGPRX2, MRPL2, MRPL24, MS4A15, MSGN1, MSI1, MSL1, MSTN, MT1A, MT1B, MT1F, MT1H, MT1M, MT1X, MTFR2, MTHFD1L, MTMR11, MTOR, MUL1, MVB12A, MVD, MYBPC1, MYO1B, MYO3B, MYPOP, MYRFL, MYRIP, MYT1L, MYZAP, N4BP2L2, NADK2, NANOS2, NAPSA, NBN, NCK1, NDFIP2, NDN, NDUFA5, NDUFAF5, NDUFS4, NECTIN2, NECTIN3, NEIL1, NEK8, NEMP2, NFIX, NFX1, NICN1, NIPAL4, NKAIN3, NKD1, NKX6-3, NLRP9, NMRK1, NOP10, NOTCH4, NPAS1, NPEPL1, NPM1, NPR3, NR1D1, NR1H2, NRCAM, NRG3, NRTN, NSD1, NSUN2, NT5C, NTN1, NTRK3, NUTM1, NXPH1, OBSL1, OPN1SW, OPRM1, OR10G2, OR10J1, OR10P1, OR14C36, OR14I1, OR2A5, OR2M7, OR2T12, OR2T27, OR2T33, OR2T4, OR4C3, OR4C46, OR4E2, OR4K13, OR4K14, OR4L1, OR4S1, OR5B12, OR5B17, OR5B2, OR5B3, OR5H1, OR5H14, OR5H2, OR5H6, OR5P2, OR5P3, OR6B1, OR6P1, OR6Y1, ORAI2, OSBPL2, OSBPL3, OSGIN2, OSMR, OSTF1, OTOL1, OTUD7B, OXCT1, P2RY2, PACSIN2, PAIP2, PALM2AKAP2, PAQR4, PARP2, PASK, PAX3, PCDH17, PCDH9, PCF11, PCGF2, PCNX2, PCYOX1L, PDE2A, PDE6D, PDE9A, PDGFD, PDIA5, PDIA6, PDRG1, PDXP, PDZRN4, PECAM1, PELI1, PENK, PEX39, PGAP4, PGK2, PGM1, PHACTR1, PHACTR2, PHF11, PHLDA3, PHLPP2, PI3, PI4KA, PIAS1, PIGN, PIH1D1, PKIA, PKN3, PLAAT5, PLD3, PLEKHB1, PLEKHH2, PLEKHM2, PLEKHM3, PLN, PLOD3, PLPP4, PLVAP, PMEL, PMM1, PMVK, PODXL2, POLD1, POLD2, POLR1A, POLR2D, POLR2J, POMC, POPDC1, POU2AF2, POU2F3, POU6F1, PPFIA2, PPP1R15A, PPP2CA, PPP2R3A, PPWD1, PRAC2, PRDX3, PRELID1, PRELP, PRKAA1, PRKAB1, PRLHR, PRMT1, PRMT5, PRND, PROCA1, PRODH, PRP4K, PRR27, PRR5L, PRXL2A, PSEN2, PSG7, PSMA8, PSMB11, PSMB3, PSMB5, PSMB7, PSMD9, PSMG2, PSTPIP2, PTGES3L, PTGES3L-AARSD1, PTPN14, PTPN3, PTPRU, PTRHD1, PURA, PWWP2B, PXMP4, PXYLP1, QTRT1, RAB11FIP2, RAB1A, RAB24, RAB25, RAB34, RAB3IL1, RAB5B, RAB8B, RABEP1, RABGGTA, RABL2A, RAD51AP1, RAD54B, RAG1, RAI1, RAMP3, RAPGEF4, RASA4B, RBFOX1, RBM23, RBM47, RBMXL2, REDIC1, RFC1, RFLNA, RFPL4A, RGPD1, RGR, RGS19, RGS9BP, RHAG, RIMS4, RNASE12, RNF103, RNF169, RNGTT, ROBO4, RPL13A, RPL27, RPRM, RPS11, RPS15A, RPS27A, RPS6, RPTN, RPUSD3, RRBP1, RRP36, RRP8, RUNDC1, S100A2, S100A3, S1PR5, SAA1, SAA2, SAA2-SAA4, SAA4, SAC3D1, SAG, SALL4, SAMD5, SAMD8, SAP30BP, SART1, SASS6, SBF2, SBK1, SCHIP1, SCML4, SCN9A, SCNN1G, SCRN1, SDC2, SELENOM, SEMG1, SEMG2, SERPINA12, SERPINA9, SERPIND1, SETDB1, SF3B4, SFXN2, SGCG, SGCZ, SGK2, SGTB, SH3RF1, SHOC1, SIDT1, SIGLEC12, SIGLEC6, SIK2, SKA2, SLC10A7, SLC12A3, SLC14A2, SLC19A2, SLC22A24, SLC24A2, SLC25A29, SLC25A3, SLC25A45, SLC26A5, SLC27A3, SLC2A10, SLC2A9, SLC35F1, SLC35G2, SLC39A6, SLC4A4, SLC5A11, SLC5A8, SLC71A1, SLC9A9, SMARCA4, SMC2, SMIM1, SMLR1, SMYD3, SNAI3, SNAP29, SNED1, SNRPD2, SNX15, SOST, SOX14, SP110, SP9, SPAG16, SPAG17, SPAG9, SPCS3, SPDYE18, SPHKAP, SPIB, SPICE1, SPINK13, SPIRE1, SPP1, SPRED2, SPRR1A, SPRTN, SPSB1, SPTBN1, SREK1IP1, SRP14, SRRM5, SRSF4, SS18, SSR2, SSRP1, SSX2IP, ST3GAL3, ST6GAL2, ST6GALNAC1, STAC2, STARD4, STARD5, STAT2, STATH, STEAP1, STK10, STK40, STPG4, STRAP, STXBP6, SUB1, SUCNR1, SULT1A3, SUMO3, SUOX, SUSD3, SV2A, SV2B, SVIP, SWI5, SYDE2, SYN3, SYNCRIP, SYNE1, SYNPO2, SYTL2, TAAR8, TAMALIN, TAS2R41, TBC1D22B, TBC1D28, TBC1D31, TBL1XR1, TBXAS1, TCTN2, TDO2, TEKT1, TENT2, TES, TFB1M, TG, TGDS, TGM1, THNSL2, THOC1, THOC7, TIPE3, TKTL2, TLCD1, TLL2, TLN1, TLR10, TM4SF1, TMC2, TMC3, TMCC1, TMEM170B, TMEM175, TMEM198, TMEM208, TMEM80, TMPO, TMPRSS3, TMX3, TNFRSF25, TNFRSF9, TNKS, TOB1, TOR3A, TP53RK, TPM2, TPSAB1, TPSB2, TPSD1, TPSG1, TPT1, TRAF4, TRAK1, TRAM2, TRAPPC13, TRHDE, TRIB3, TRIM11, TRIM17, TRIM2, TRIM23, TRIM24, TRIM35, TRIM37, TRIOBP, TRIP13, TRIP4, TRMT13, TRPC6, TRPM3, TRPM5, TRUB1, TRUB2, TSBP1, TSGA10IP, TSHR, TSPAN14, TSSK2, TTC7B, TTC9, TTLL11, TTLL3, TTLL8, TUBA1B, TUBAL3, TWIST1, UACA, UBASH3A, UBE2G2, UBN2, UBQLN4, UCHL1, UHRF1, UMPS, UQCRHL, USP17L30, USP2, USP6NL, VCL, VIRMA, WASF3, WBP4, WDR3, WDR43, WDR49, WDR7, WDR72, WDR83, WFDC12, WFDC5, WHAMM, WNT2, WNT3, XKR7, XRCC1, XXYLT1, XYLB, YES1, YIPF2, YKT6, YME1L1, ZBTB43, ZC3H7B, ZCCHC10, ZDHHC11, ZDHHC4, ZEB1, ZFHX4, ZNF136, ZNF19, ZNF20, ZNF23, ZNF32, ZNF331, ZNF341, ZNF358, ZNF365, ZNF37A, ZNF383, ZNF384, ZNF407, ZNF428, ZNF485, ZNF503, ZNF516, ZNF555, ZNF556, ZNF561, ZNF562, ZNF563, ZNF576, ZNF578, ZNF585B, ZNF609, ZNF623, ZNF625, ZNF664, ZNF679, ZNF735, ZNF747, ZNF768, ZNF792, ZNF808, ZNF846, ZNF853, ZNF862, ZNF888, ZNG1B, ZNHIT1, ZSCAN5B, ZWINT, ZXDC
